Paper: PMC8807633
Source: Rummagene, which extracts columns of genes from supplementary tables. Genes are given as human symbols even where the study used another organism, and not in the table's order.

Column: DataSheet_1.docx-1-DONOR
Caption: Hospital Universitario de La Princesa, Madrid (33), related contacts (10), and hospitalized patients (2): **Supplementary Table 1**  Click here for additional data file
Genes (10): HDAC8 SLC10A7 SLC10A4 HDAC3 HDAC9 HDAC5 HDAC4 HDAC6 HDAC2 HDAC10
